Paper: PMC3465202
Gene lists read by software from the paper's tables and supplementary files (Rummagene). Names were converted to human gene symbols, whatever the organism studied; row order is not kept.

Column: 1471-2105-13-178-S1.docx-4-Gene_symbol
Caption: Nij.path a gene set containing all genes on the path from the root node N0**1**  Additional file 1 Supplementary Tables and Figures [[2],[9]-[12],[63]-[66],[73],[74],[77]-[79],[83]-[86],[99]-[145]]  Click here for file
Genes (44): ALDH7A1 ANTXR1 CAV1 CCND1 CD99 CDK6 CRMP1 CTNNA1 DDR2 DPYSL2 ELF1 FADS1 FARP1 FCGRT FGFR4 GCSH GNA11 GSTA4 GYG2 HCLS1 HLA-DMA HMGA1 IGF2 ITPR3 KDSR LATS2 MAP1B MLLT11 MYO1B NF2 NME4 OCRL PBX1 PCOLCE PFN2 PSMB8 RBM38 RCVRN REG1A RND3 SGCA TAP2 TP53I3 WAS

Column: 1471-2105-13-178-S1.docx-5-Gene_symbol
Genes (45): AKAP12 AP1B1 ARHGEF4 BLNK CD47 CD79A CDKN1A CRMP1 DEPP1 DHRSX DNTT ERG FADS1 FHIT FHL1 FLI1 FYB1 HLA-DRA HLA-F IDI1 IL1B IL23A INTS3 IRAG2 ITM2A LAIR1 LAPTM5 MPP1 NPC2 OGT PAICS PARP1 PCLO POU2AF1 PTP4A3 PTPRC PTPRK PTTG1IP RAG1 RRP1B SCARB1 SNX2 SOCS2 STX7 TRAF5

Column: 1471-2105-13-178-S1.docx-6-Gene_symbol
Genes (45): ACAA2 AKAP1 APEX1 CD44 CDH3 CFD CKS2 CSNK2A1 CSRP1 CXCL8 DARS1 DES EIF4B FKBP4 FUCA1 GTF3A GUCA2B HMGA1 HNRNPA1 HSP90AB1 HSPD1 IARS1 MARCKSL1 MORF4L2 MT1G MYH9 MYL6 NCBP2 NME1 NPM1 PCK1 PPP1R35 PPP2R5C PSMB1 RNPS1 S100A11 SELENBP1 SRSF9 TALDO1 TPM1 TSPAN1 TSPAN31 UQCRC1 VIP WDR77

Column: 1471-2105-13-178-S1.docx-7-Gene_symbol
Genes (45): ADA ALDOA ATIC ATRX C7 CCT3 CD180 CDKN3 CENPA CIRBP CLU COX5A CTSD DLGAP5 EIF2S2 FCGR1A GINS1 GPR18 GSTO1 HLA-A HSPA5 IARS1 ITGA4 LDHA LIMK1 MCM6 MCM7 MIF MT2A PGAM1 PKM PON1 POU6F1 PRDX1 PSMB7 PSMC1 PTP4A1 RANBP1 RHOH RRM1 SELENOP SLC29A1 SMS SNRPB TRIB2

Column: 1471-2105-13-178-S1.docx-8-Gene_symbol
Genes (45): ACADM APLP2 ATRX BLVRB BSG CCND3 CD33 CD63 CD79A CD81 CFD CLU CST3 CSTA CTSD CXCL8 CYFIP2 EDEM1 EIF3F EZR GTF2I IL7R IRAG2 MGST1 MGST2 MLLT11 MYO18A NME4 PSMA6 PSME1 PTX3 SEPTIN6 SLCO2A1 SMARCA4 SON SP3 SPTAN1 SPTBN1 STOM TAP2 TCF3 TMPO TOP2B ZAP70 ZYX

Column: 1471-2105-13-178-S1.docx-9-Gene_symbol
Genes (42): ABL1 AGR2 ANXA2 AOX1 ATP1A1 ATP2C1 ATP6V1G1 CFD CLDN3 CYLD EPCAM ERG FLRT2 FOLH1 FOXA1 GSTM4 GUCY1A1 HEBP2 HEG1 HPN IMPDH2 JUNB LDHA LPIN1 MAF MAPK10 MTHFD2 NME1 P4HB PCOLCE PLA2G7 RCAN2 S100A4 SAT1 SERPINB5 SIN3B SLC25A6 STAC TACSTD2 TSPAN1 UAP1 WWC1

Column: 1471-2105-13-178-S1.docx-16-Gene_symbol
Genes (43): ALDH7A1 CAV1 CCND1 CD83 CD99 CDH2 CRMP1 CSRP3 DPYSL2 ELF1 FARP1 FCGRT FDFT1 FGFR4 GCSH GSTM5 GYG2 H2AC6 HLA-DMB IGF2 KDSR KIF3C MAP1B MEST MLLT11 MYO1B NF2 OCRL OLFM1 PGAM1 PIR PSAP PTK7 PTPN13 RCVRN RPA3 SELENBP1 SGCA SLC2A1 TP53I3 TXN WAS ZBTB48

Column: 1471-2105-13-178-S1.docx-17-Gene_symbol
Genes (45): ALOX5 AP1B1 ARHGEF6 ARL4C AUTS2 BLNK CBFA2T3 CD27 CDKN1A CLIC5 DDIT4 DEPP1 DHRSX DNTT ERG FLI1 GAB1 GLUL HLA-DRA HLA-DRB1 IDI1 IL23A IRAG2 ITPR3 JUP LAIR1 LDHB MDK MPP1 NHERF1 PARP1 PCLO PLXNB2 POU2AF1 PRDX1 PTPRC PTTG1IP RGS10 RHOH SCARB1 SCML2 SOCS2 TCFL5 TSPAN7 XBP1

Column: 1471-2105-13-178-S1.docx-18-Gene_symbol
Genes (43): ACAA2 ACTA2 ARL6IP1 ASAP2 C3 CASK CD37 CD46 CD47 CDH3 CDK4 CKS2 COL11A2 CRIP2 CXCL8 DARS1 EPHB4 FUCA1 FXN GTF3A GUCA2B HMGA1 HMGB1 HSP90AB1 MEF2A MIF MORF4L2 MT2A MYL6 MYO5A NPM1 NR3C2 PCBD1 POLD2 RPS18 RPS6 S100A11 SET SNRPB SNRPE SPARCL1 TPM2 VIP

Column: 1471-2105-13-178-S1.docx-19-Gene_symbol
Genes (49): AIMP2 ALDOA ATIC ATOX1 BCL2A1 CCNB1 CD180 CDKN1B CDKN3 CENPA CIRBP CLTA CLU COX5A CTSD ENO1 FCGR1A GBE1 GM2A GPNMB HLA-A HSP90AA1 IGF2 ITGA4 KPNA2 LDHA MCM7 MRPL39 MT2A NCOR2 NELFE PGAM1 PKM POU6F1 PRDX1 PSMC1 PTP4A1 RANBP1 RARS1 RHOH SLC1A5 SLC29A1 SLC39A14 SMS SNRPB TALDO1 TPI1 TRIB2 TUBB

Column: 1471-2105-13-178-S1.docx-20-Gene_symbol
Genes (48): ACADM APLP2 ATRX CCND3 CD19 CD33 CD63 CD79A CD79B CDK9 CST3 CTSD DCK DNTT EIF3F EZR GTF2I HCFC1 HMGN4 ID3 IL7R LTB MARCKSL1 MEF2A MGST2 MLLT11 MYB NCAPD2 NME4 NPY PARP1 PSME1 PTPRCAP RFTN1 SMARCA4 SON SP3 SPTAN1 SPTBN1 TCF3 TRA TTC3 UBE2V2 UBL4A UGP2 YWHAQ ZAP70 ZYX

Column: 1471-2105-13-178-S1.docx-21-Gene_symbol
Genes (45): ABL1 ACSM2A AKR1B1 ALDH2 AOX1 CHD9 COBLL1 COL4A6 EEF2 EML1 ERG FABP5 FASN GADD45G GUCY1A1 H1-0 HPN HTATSF1 IL11RA LDHA LMO3 MAF MAPK10 MTHFD2 NELL2 NME1 P4HB PENK PLA2G7 PPP1R3C RAB22A RBP1 REV3L RPL13 RPS28 S100A4 SERPINB5 SIM2 SLC25A6 SND1 STAC TGFB3 WDR47 WSB2 WWC1

Column: 1471-2105-13-178.nxml--Top_ten_genes
Caption: those among top 10 ones. We successfully validate nine of these ten genes (Table **9**)  Top 10 genes selected by HBSA-KNN on the prostate datasetMAFHPNABL1SLC25A6CHD9SERPINB5A2R6W1WWC1NELL2RBP1
Genes (9): ABL1 CHD9 HPN MAF NELL2 RBP1 SERPINB5 SLC25A6 WWC1
